Paper: PMC8807552 (part 5 of 8)
Source: Rummagene, which extracts columns of genes from supplementary tables. Genes are given as human symbols even where the study used another organism, and not in the table's order.

Column: Table5.XLSX-附表3-Unnamed_88
Caption: Click here for additional data file
Genes (129): ADAM17, ALB, ANXA1, ATIC, BDKRB2, BMP6, BTK, C5AR1, CALCA, CCL20, CCL3, CCRL2, CD19, CD36, CD40LG, CD44, CD80, CD86, CHI3L1, CLEC16A, CR1, CSF1, CSF1R, CSF2RA, CSF3, CTSG, CTSK, CX3CL1, CX3CR1, CXCL10, CXCL12, CXCL5, CXCR4, DDX39B, DEK, DHODH, ENO1, FCGR2B, FCGR3A, FLG, FLT1, FOS, GNAQ, GPI, GZMB, HFE, HLA-A, HLA-C, HLA-DMB, HLA-DOA, HLA-DRA, HMGB1, HMGCR, HP, HSPA5, HSPB1, ICOS, IFNB1, IL12A, IL12B, IL13, IL1R2, IL1RAPL2, IL21, IL37, IL6ST, IL7, INS, ITGA4, ITGAV, ITGB2, JAM3, JUN, KLRK1, LRRK2, LTB, LTB4R, LTBR, LTF, MAFB, MAPK14, MAPK8, MCL1, MMP12, MMP14, NFKB1, NFKBIA, NLRP3, NOS2, NR3C1, NR4A2, OPRD1, OSM, P2RX7, PIK3CD, PIK3CG, PNP, PPP1CB, PRKCD, PRTN3, PSMB9, PTGS1, PTH, RASGRP1, RELB, RELN, RIPK1, ROCK2, S100A8, SIGLEC1, SIRT1, SPP1, SRF, STAT3, TEK, TF, TFRC, TGFB2, TGFB3, TIMP1, TIMP2, TLR9, TNFAIP3, TNFRSF11A, TNFSF12, TNFSF13, TNFSF13B, TNIP1, TSPO

Column: Table5.XLSX-附表3-Unnamed_89
Caption: Click here for additional data file
Genes (129): ADAM17, ANKH, ANXA1, APOH, BACE1, BDKRB1, BGLAP, BLK, BST1, BTK, C5AR1, CALCA, CARD8, CASP1, CCL3, CCR1, CD19, CD28, CD4, CD40, CD44, CD80, CD86, CELA1, CR1, CSF1R, CSF3, CTSF, CTSG, CTSK, CTSL, CX3CL1, CX3CR1, CXCL10, CXCL2, CXCR3, DDX39B, DEK, DHFR, ELANE, FBN1, FCGR2B, FLT1, FOS, FOXP3, FSTL1, G6PD, GPI, HLA-A, HLA-C, HLA-DMB, HLA-DRA, HLA-DRB5, HMGB1, HSPB1, HSPD1, HTRA1, IFNB1, IL11, IL12A, IL17RA, IL18BP, IL18R1, IL1R2, IL1RAPL2, IL21, IL23A, IL33, IL6ST, IL7, INS, ITGAM, ITGAV, ITGB2, KLRK1, LRRK2, LTB, LTF, MAFB, MAP3K8, MAPK14, MAPK8, MBL2, MMP12, MMP14, MMP8, MUC1, NFKBIA, NLRP12, NLRP3, NOS2, NR3C1, OLAH, OPRD1, OSM, P2RX7, PDE4B, PIK3CG, PIWIL2, PLA2G2A, PPP1CB, PRKCD, PTH, RASGRP1, RELB, RELN, RIPK1, ROCK2, SELE, SELL, SFTPD, SIAE, SIRT1, SRF, STAT3, SYVN1, TAP2, TAT, TF, TGFB2, TGFB3, TIMP1, TLR9, TNFAIP3, TNFRSF13C, TNFSF13, TNFSF13B, VDR, WAS

Column: Table5.XLSX-附表3-Unnamed_90
Caption: Click here for additional data file
Genes (132): ADAM17, AKR1B1, ALOX5, ANGPT1, ANXA1, ANXA5, BACE1, BDKRB1, BLK, BTNL2, C4A, C5, C5AR1, CALCA, CARD8, CCL3, CCR1, CCR2, CD19, CD28, CD36, CD4, CD40, CD40LG, CD80, CHI3L1, CPT2, CR1, CR2, CSF1R, CSF3, CTSB, CTSK, CTSS, CX3CL1, CX3CR1, CXCL1, CXCL10, CXCL12, CXCR3, DDX39B, DEK, DHODH, ELANE, ENO1, ERAP1, FCGR2B, FLG, FLT1, FOLR2, FOXP3, FSTL1, GNAQ, GPI, HFE, HLA-DMA, HLA-DRA, HSPA5, HSPD1, IFNB1, IL11, IL12B, IL13, IL16, IL18R1, IL19, IL21, IL23A, IL33, IL6ST, INS, IRAK1, ITGA4, ITGAV, ITGB2, JAM3, JUN, KLRK1, LTB, LTBR, LTF, MAFB, MAP3K8, MAPK14, MAPK8, MICB, MMP12, MMP8, MPO, NFKB1, NFKBIA, NOS2, NR3C1, OPRD1, OSM, P2RX7, PDCD1, PDE4B, PIK3CG, PNP, PPARA, PRKCB, PRKCD, PRTN3, PSMB9, PTH, REL, RIPK1, ROCK2, S100A9, SELE, SIGLEC1, SIRT1, SLC19A1, SLC6A14, SPP1, STAT1, STAT3, SYVN1, TAGAP, TF, TFRC, TGFB2, TGFB3, TLR9, TNFAIP3, TNFRSF11A, TNFSF13, TNFSF13B, TTR, VDR, XDH

Column: Table5.XLSX-附表3-Unnamed_91
Caption: Click here for additional data file
Genes (121): ADAM17, ALOX5, ANGPT1, ANXA1, APOH, BACE1, BDKRB1, BLK, BMP6, BST1, BTK, C4B, C5AR1, CALCA, CARD8, CAT, CCL20, CCL3, CCR1, CCR2, CD28, CD36, CD4, CD79A, CD80, CD86, CHI3L1, CR1, CR2, CSF1R, CSF3, CTSG, CX3CL1, CX3CR1, CXCL10, CXCL6, CXCR5, DDX39B, DHFR, DHODH, EBP, ELANE, ENO1, FBN1, FCGR2B, FCGR3A, FOS, GPI, HFE, HLA-A, HMGB1, HMGCR, HP, HSPA5, HSPB1, HSPD1, IFNB1, IL11, IL12A, IL12B, IL13, IL17RA, IL18R1, IL19, IL21, IL6ST, INS, IRAK1, ITGAV, JAM3, JUN, LRRK2, MAFB, MAPK14, MAPK8, MCL1, MICB, MMP12, MMP8, MUC1, NFKBIA, NLRP12, NLRP3, NOS2, OSM, P2RX7, PDCD1, PLA2G1B, PLA2G2A, PNP, PPP1CC, PRKCD, RAG2, REL, RIPK1, ROCK2, S100A8, S100A9, SIRT1, SLC19A1, SLC36A2, SRF, STAT1, STAT3, SYVN1, TAP2, TFRC, TGFB2, TGFB3, TIMP1, TIMP2, TLR9, TNFAIP3, TNFAIP6, TNFRSF11A, TNFRSF13C, TNFSF12, TRAF1, TSPO, TTR, WAS

Column: Table5.XLSX-附表3-Unnamed_92
Caption: Click here for additional data file
Genes (117): ADAM17, ALB, ALOX5, ANGPT1, ANXA1, APOH, BLK, BMP6, BTK, C4A, C5, C5AR1, CAT, CCL20, CCL3, CCR1, CCR2, CD28, CD36, CD4, CD40, CD40LG, CD79A, CD80, CD86, CLEC16A, CSF1R, CTSK, CX3CL1, CX3CR1, CXCL1, CXCL6, CXCR3, CXCR4, DHODH, ELANE, ENO1, FASLG, FCGR2B, FCGR3A, FLT1, FSTL1, HFE, HLA-DRA, HMGB1, HMGCR, HSPA5, HTRA1, IFNB1, IL11, IL12A, IL12B, IL13, IL16, IL17RA, IL18R1, IL1R2, IL22, IL32, IL33, IL6ST, IL7, INS, IRAK1, ITGAM, ITGAV, ITGB2, KLRK1, LTB4R, LTF, MAPK12, MAPK14, MAPK8, MBL2, MMP14, MMP7, MMP8, MPO, NFKB1, NFKBIA, NLRP12, NR4A2, OSM, P2RX7, PDE4B, PLA2G1B, PPARA, PRKCD, PRTN3, PSMB9, PTH, RASGRP1, REL, RIPK1, ROCK2, S100A8, S1PR1, SELE, SH2D1A, SIRT1, SRF, STAT3, TAGAP, TEK, TF, TFRC, TGFB2, TGFB3, TIMP1, TLR1, TLR9, TNFAIP3, TNFAIP6, TNFRSF13C, TNFSF12, TRAF1, VDR

Column: Table5.XLSX-附表3-Unnamed_93
Caption: Click here for additional data file
Genes (130): AAK1, ACAN, ADAM17, ALOX5, ANGPT1, ANXA1, ATIC, BGLAP, BLK, BST1, BTK, BTLA, BTNL2, C4A, C4B, C5, CARD8, CAT, CCL3, CCR2, CD36, CD4, CD40, CD40LG, CD79A, CD80, CD86, CPT2, CR1, CSF1R, CSF3, CTSB, CTSL, CTSS, CX3CL1, CX3CR1, CXCL1, CXCL10, CXCL12, DEK, DHFR, DHODH, ELANE, ENO1, ERAP1, ESRRA, FASLG, FCGR2B, FCGR3A, FLT1, G6PD, GPI, GZMB, HLA-A, HLA-C, HLA-DMB, HMGB1, HP, HSPB1, HSPD1, IFNB1, IL10RA, IL11, IL12A, IL12B, IL16, IL17RA, IL18R1, IL19, IL1R2, IL22RA1, IL33, IL6ST, IL7, IRAK1, ITGAM, ITGAV, ITGB2, JUN, KLRK1, LRRK2, LTF, MAPK14, MAPK8, MMP12, MMP14, MPO, NFKB1, NFKBIA, NLRP3, NOS2, OPRD1, OSM, P2RX7, PDCD1, PIK3CD, PIK3CG, PIWIL2, PLA2G1B, PPARA, PRKCB, PRKCD, PTGS1, PTH, RASGRP1, RELB, RIPK1, ROCK2, SELE, SFTPD, SGPL1, SH2D1A, SLC19A1, SLC6A14, SPP1, SRF, STAT3, SUPT20H, SYVN1, TEK, TFRC, TGFB2, TGFB3, TIMP2, TINAGL1, TLR9, TNFSF13B, TNIP1, TTR, WAS

Column: Table5.XLSX-附表3-Unnamed_94
Caption: Click here for additional data file
Genes (127): ABCG2, ACAN, AKR1B1, ALOX5, ANGPT1, ANXA1, BACE1, BDKRB1, BGLAP, BLK, BMP6, C4B, C5, CALCA, CARD8, CASP1, CAT, CCL20, CCL3, CCR1, CCR2, CD19, CD28, CD36, CD4, CD44, CD80, CD86, CELA1, CR1, CR2, CSF1R, CTSG, CTSK, CX3CL1, CX3CR1, CXCL1, CXCL10, CXCL12, CXCL5, CXCL6, CXCR3, CXCR4, CXCR5, DEK, ELANE, ENO1, ESRRA, FBN1, FCGR2B, FLT1, FOS, FRZB, GPI, HFE, HLA-C, HLA-DMA, HLA-DOA, HLA-DRA, HMGB1, HMGCR, HP, HSPA5, HSPD1, IFNB1, IL12A, IL12B, IL13, IL17RA, IL18R1, IL21, IL37, IL6ST, IL7, IRAK1, ITGB2, JUN, LRRK2, LTB, LTF, MAPK8, MBL2, MMP12, MMP7, NFKB1, NFKBIA, NLRP12, NLRP3, NOS2, NR3C1, NR4A2, OSM, P2RX7, PIK3CG, PLA2G1B, PLA2G2A, PPARA, PPP1CB, PRKCB, PRKCD, PRTN3, PTGDR, PTH, RAG2, RASGRP1, REL, RELB, RELN, RIPK1, ROCK2, SELE, SIAE, SIGLEC1, SRF, SYVN1, TF, TFRC, TGFB2, TGFB3, TLR9, TNFAIP3, TNFSF13, TNFSF13B, TNIP1, TSPO, TTR, ZNF334

Column: Table5.XLSX-附表3-Unnamed_95
Caption: Click here for additional data file
Genes (125): ALB, ALOX5, ANGPT1, APOH, BDKRB2, BLK, BMP6, BST1, BTNL2, C4A, C4B, C5, CALCA, CARD8, CCL3, CCR1, CCRL2, CD28, CD36, CD4, CD40LG, CD44, CD79A, CD80, CD86, CHI3L1, CILP, CLEC16A, CR1, CSF1R, CX3CL1, CX3CR1, CXCL1, CXCL10, CXCL12, CXCL5, CXCR3, CXCR4, DDX39B, DEK, ENO1, FCGR2B, FCGR3A, FLG, FLT1, FOXP3, FSTL1, G6PD, GNAQ, GPI, GZMB, HLA-A, HLA-C, HLA-DMB, HMGB1, HMGCR, HSPA5, HSPB1, IFNB1, IL12A, IL12B, IL13, IL16, IL18R1, IL33, IL6ST, INS, IRAK1, ITGAM, ITGAV, ITGB2, JAM3, JUN, LRRK2, MAFB, MAP3K8, MAPK14, MAPK8, MMP12, MMP8, NFKB1, NLRP12, NOS2, NPSR1, NR3C1, NR4A2, OPRD1, PDE4D, PIK3CD, PIK3CG, PLA2G1B, PNP, PRKCD, PRTN3, PTGDR, PTGS1, PTH, RASGRP1, REL, RELN, ROCK2, S100A8, SELE, SELL, SFTPD, SH2D1A, SIRT1, SPP1, STAT1, STAT3, TAP2, TEK, TFRC, TGFB2, TIMP2, TNFAIP3, TNFRSF13C, TNFSF12, TNFSF13, TNFSF13B, TYR, VDR, WAS, XDH, ZNF334

Column: Table5.XLSX-附表3-Unnamed_96
Caption: Click here for additional data file
Genes (123): ADAM17, ALB, ALOX5, ANGPT1, ANXA1, ANXA5, APOH, BGLAP, BST1, BTK, BTNL2, C4A, C5, CARD8, CASP1, CAT, CCL20, CCL3, CCR1, CCR2, CD19, CD28, CD4, CD40LG, CD44, CHI3L1, CILP, CR1, CSF1R, CTSB, CTSF, CTSL, CTSS, CX3CL1, CXCL1, CXCL10, CXCL12, CXCL5, CXCL6, CXCR3, CXCR4, DDX39B, DEK, DHODH, ELANE, ENO1, FBN1, FCGR2B, FOS, FOXP3, HLA-DRB5, HMGB1, HMGCR, HSPA5, HSPB1, HSPD1, HTRA1, ICOS, IFNB1, IL11, IL12A, IL12B, IL16, IL18R1, IL6ST, IL7, INS, IRAK1, ITGAM, ITGAV, ITGB2, JAM3, LRRK2, LTF, MAFB, MAP3K8, MAPK14, MBL2, MMP12, MMP8, MPO, MUC1, NFKB1, NFKBIA, NLRP12, NLRP3, NOS2, NR3C1, NR4A2, P2RX7, PIK3CG, PLA2G1B, PPARA, PPP1CB, PRKCB, PRKCD, PRTN3, PSMB9, RASGRP1, REL, S100A8, S1PR1, SELE, SELL, SFTPD, SH2D1A, SIRT1, SPP1, SRF, STAT1, STAT3, SYVN1, TAT, TGFB2, TGFB3, TIMP2, TNFAIP3, TNFAIP6, TNFRSF11A, TNFSF13, TSPO, TXNRD1, VDR

Column: Table5.XLSX-附表3-Unnamed_97
Caption: Click here for additional data file
Genes (122): ADAM17, ALB, ANGPT1, ANXA1, ANXA5, BACE1, BMP6, BST1, BTK, BTNL2, C4A, C4B, C5, C5AR1, CALCA, CARD8, CASP10, CAT, CCL3, CCN6, CCR1, CCR2, CD28, CD4, CD40LG, CD79A, CD80, CD86, CHI3L1, CR1, CR2, CTSG, CTSK, CX3CL1, CX3CR1, CXCL10, CXCL12, CXCR5, DHODH, ELANE, ENO1, ERAP1, ESRRA, FOS, FRZB, GNAQ, GPI, HFE, HLA-A, HLA-C, HMGCR, HP, HSPB1, IFNB1, IL11, IL12B, IL17RA, IL18R1, IL21, IL32, IL6ST, IL7, INS, IRAK1, ITGA4, ITGAM, ITGB2, JAM3, JUN, KLRK1, LRRK2, LTF, MAFB, MAP3K8, MAPK14, MAPK8, MCL1, MICA, MICB, MMP8, MPO, MVK, NFKB1, NFKBIA, NLRP3, NOS2, NR3C1, NR4A2, OSM, PDE4B, PIK3CD, PLA2G1B, PPARA, PPP1CB, PRKCD, PRTN3, RIPK1, ROCK2, S100A8, S1PR1, SELE, SFTPD, SIRT1, SPP1, SRF, STAT3, STEAP4, TAGAP, TEK, TF, TFRC, TGFB2, TGFB3, TIMP1, TLR9, TNFAIP3, TNFRSF11A, TNFSF13B, TSPO, WAS, XDH, ZNF334

Column: Table5.XLSX-附表3-Unnamed_98
Caption: Click here for additional data file
Genes (119): ABCG2, ADAM17, ALOX5, ANGPT1, ANXA1, BLK, BMP6, BTK, C5, C5AR1, CALCA, CASP10, CCR1, CCR2, CD19, CD28, CD36, CD4, CD40, CD40LG, CD44, CD80, CD86, CELA1, CHI3L1, CPT2, CSF1R, CSF3, CTSB, CX3CL1, CXCL1, CXCL10, CXCL12, CXCL5, CXCR4, DDX39B, ELANE, ENO1, ERAP1, ESRRA, FCGR2B, FLT1, FOS, G6PD, GPI, HFE, HLA-A, HLA-C, HMGB1, HP, HSPD1, HTRA1, ICOS, IFNB1, IL11, IL12A, IL12B, IL17RA, IL18R1, IL32, IL6ST, INS, IRAK1, ITGA4, ITGAM, ITGB2, JUN, LRRK2, LTF, MAFB, MAPK14, MAPK8, MCL1, MICB, MMP12, MMP14, MMP8, MUC1, NFKB1, NFKBIA, NLRP3, NR3C1, OSM, PDE4D, PIK3CD, PIK3CG, PLA2G2A, PNP, PPARA, PPP1CB, PPP1CC, PRKCB, PRKCD, PSMB9, PTGDR, PTH, RASGRP1, REL, RELB, RIPK1, S100A8, SELE, SELL, SIRT1, SPP1, SRF, STAT3, STEAP4, SUPT20H, TAGAP, TEK, TFRC, TGFB2, TGFB3, TIMP1, TNFAIP3, TNFAIP6, TXNRD1, VDR

Column: Table5.XLSX-附表3-Unnamed_99
Caption: Click here for additional data file
Genes (119): ACAN, ADAM17, ALOX5, ANGPT1, ANXA1, APOH, BMP6, BTLA, C5, C5AR1, CARD8, CASP1, CASP10, CCL3, CCR1, CCR2, CD19, CD36, CD4, CD40, CD40LG, CD44, CD86, CHI3L1, CPT2, CR1, CSF1R, CSF3, CTSK, CTSS, CX3CR1, CXCL1, CXCL10, CXCL12, CXCL6, CXCR4, CXCR5, DDX39B, DEK, DHFR, ELANE, ENO1, ERAP1, FLG, FSTL1, GPI, HAS1, HFE, HLA-DRA, HMGB1, HMGCR, HP, HSPD1, IFNB1, IL11, IL12A, IL12B, IL16, IL6ST, IL7, INS, IRAK1, ITGA4, ITGAV, ITGB2, LTF, MAFB, MAPK14, MBL2, MMP12, MVK, NFKB1, NFKBIA, NLRP3, NOS2, NR3C1, OPRD1, OSM, P2RX7, PDE4B, PIK3CG, PLA2G1B, PLA2G2A, PNP, PPARA, PRKCD, PRTN3, PSMB9, PTH, RAG2, RASGRP1, REL, RELB, RIPK1, ROCK2, S100A8, SFTPD, SIAE, SIRT1, SRF, STAT1, STAT3, STEAP4, SUPT20H, SYVN1, TAP2, TEK, TF, TFRC, TGFB3, TIMP2, TLR1, TNFAIP3, TNFSF13, TSPO, TTR, WAS, XDH, ZNF334

Column: Table5.XLSX-附表3-Unnamed_100
Caption: Click here for additional data file
Genes (122): ADAM17, ALB, ANGPT1, ANXA1, ANXA5, ATIC, BLK, BMP6, BST1, C5AR1, CARD8, CASP1, CASP10, CCL20, CD28, CD4, CD40LG, CD44, CD80, CD86, CR1, CR2, CSF1R, CSF2RA, CSF3, CTSG, CTSS, CX3CL1, CX3CR1, CXCL10, CXCL5, CXCL6, CXCR3, CXCR4, DDX39B, DHODH, ELANE, FLT1, FRZB, FSTL1, GNAQ, GPI, GZMB, HLA-A, HLA-DMB, HLA-DRA, HMGCR, HSPD1, IFNB1, IL11, IL12A, IL13, IL16, IL17RA, IL21, IL6ST, IL7, INS, IRAK1, ITGAL, ITGB2, JUN, KLRK1, LRRK2, LTBR, LTF, MAFB, MAPK12, MAPK8, MBL2, MCL1, MMP12, MMP14, MMP8, MUC1, NFKB1, NFKBIA, NLRP3, NOS2, NR4A2, OSM, PDE4B, PDE4D, PIK3CD, PIK3CG, PLA2G1B, PNP, PPARA, PPP1CC, PRKCB, PRKCD, PRTN3, PTH, RAG2, RASGRP1, RIPK1, S100A8, SELE, SELL, SFTPD, SIRT1, SPP1, SRF, STAT1, STAT3, SYVN1, TEK, TF, TFRC, TGFB2, TGFB3, TIMP2, TINAGL1, TLR1, TLR9, TNFAIP3, TNFSF13, TTR, TYR, VDR, WAS, ZNF334

Column: Table5.XLSX-附表3-Unnamed_101
Caption: Click here for additional data file
Genes (112): ADAM17, ANGPT1, ANXA1, APOH, ATIC, BLK, BST1, C5AR1, CALCA, CASP1, CAT, CD28, CD36, CD4, CD44, CD80, CHI3L1, CILP, CLEC16A, CPT2, CR1, CSF1R, CSF3, CTSL, CTSS, CX3CL1, CX3CR1, CXCL10, CXCL12, CXCR3, DDX25, DDX39B, DEK, EBP, ELANE, FCGR3A, FLT1, FOLR2, FOS, GPI, GZMB, HAS1, HLA-C, HLA-DRA, HMGB1, HMGCR, HSPA5, HSPB1, HSPD1, IFNB1, IL10RA, IL11, IL12B, IL13, IL17RA, IL18R1, IL21, IL32, IL6ST, IL7, INS, IRAK1, ITGA4, ITGAL, ITGAM, JAM3, JUN, LRRK2, LTBR, LTF, MMP12, MMP14, NFKBIA, NLRP3, NOS2, NPSR1, NR4A2, OPRD1, PDCD1, PIK3CD, PLA2G1B, PLA2G2A, PNP, PPARA, PPP1CB, PRKCB, PRKCD, PRTN3, PTH, RASGRP1, REL, RELB, RIPK1, SIRT1, SPP1, STAT3, STEAP4, SUPT20H, TAT, TF, TFRC, TGFB2, TGFB3, TIMP2, TLR9, TNFAIP3, TNFRSF13C, TNFSF13, TSPO, VDR, WAS, ZNF334

Column: Table5.XLSX-附表3-Unnamed_102
Caption: Click here for additional data file
Genes (117): ADAM17, ALB, ALOX5, ANGPT1, ANXA1, BGLAP, BLK, BMP6, BST1, BTK, BTNL2, C5, C5AR1, CALCA, CASP1, CASP10, CAT, CCN6, CCR1, CCR2, CCRL2, CD19, CD28, CD36, CD4, CD80, CD86, CHI3L1, CR1, CSF3, CX3CL1, CX3CR1, CXCL12, CXCL5, CXCL6, CXCR3, CXCR4, DHODH, ELANE, ENO1, FCGR3A, FLG, FLT1, FSTL1, GAK, GNAQ, GPI, HFE, HMGB1, HSPA5, HTRA1, IFNB1, IL10RA, IL12B, IL17RA, IL18R1, IL19, IL21, IL32, IL6ST, INS, IRAK1, ITGAM, ITGAV, ITGB2, KLRK1, LECT2, LRRK2, LTBR, LTF, MAFB, MAPK12, MAPK14, MAPK8, MBL2, MMP12, MMP8, MUC1, NFKB1, NFKBIA, NLRP12, NOS2, PDE4B, PDE4D, PIK3CG, PLA2G1B, PLA2G2A, PPP1CB, PPP1CC, PRKCB, PRTN3, PTGDR, RAG2, RASGRP1, REL, RELB, RIPK1, ROCK2, S100A8, S1PR1, SAA4, SELL, SIRT1, SLC19A1, SPP1, SRF, STAT1, STAT3, TF, TFRC, TGFB2, TGFB3, TNFAIP3, TNFSF13, VDR, WAS, XDH

Column: Table5.XLSX-附表3-Unnamed_103
Caption: Click here for additional data file
Genes (117): ADAM17, AKR1B1, ALB, ANGPT1, ANXA1, BDKRB2, BGLAP, BLK, BMP6, BST1, BTK, C4B, C5, CALCA, CARD8, CASP10, CAT, CCR2, CD28, CD36, CD4, CD40LG, CD79A, CD86, CDH11, CHI3L1, CPT2, CSF1R, CSF3, CTSB, CTSL, CX3CL1, CX3CR1, CXCL10, CXCL12, CXCL5, CXCL6, CXCR4, DDX39B, DEK, ELANE, FBN1, FOS, HFE, HLA-A, HLA-DMA, HMGCR, HP, HSPD1, IFNB1, IL11, IL12A, IL12B, IL16, IL18R1, IL19, IL1R2, IL21, IL22RA1, IL6ST, IL7, IRAK1, ITGA4, ITGAV, ITGB2, JUN, KLRK1, LRRK2, LTF, MAFB, MAPK14, MBL2, MMP12, MMP8, MUC1, NFKB1, NLRP12, OPRD1, OSM, P2RX7, PDE4B, PIK3CD, PLA2G2A, PPP1CB, PPP1CC, PRG4, PRKCD, PRTN3, PSMB9, PTGDR, PTH, RAG2, REL, RELB, RIPK1, ROCK2, S100A8, SELL, STAT1, STAT3, STEAP4, SUPT20H, TEK, TFRC, TGFB2, TGFB3, TIMP2, TLR1, TLR9, TNFAIP3, TNFAIP6, TNFRSF13C, TNFSF13B, TSPO, VDR, XDH, ZNF334

Column: Table5.XLSX-附表3-Unnamed_104
Caption: Click here for additional data file
Genes (118): ADAM17, ALOX5, ANGPT1, ANXA1, ANXA5, APOH, ATIC, BACE1, BDKRB2, BMP6, BST1, BTK, C5, C5AR1, CALCA, CARD8, CASP1, CASP10, CCR2, CD36, CD4, CD44, CD80, CDH11, CELA1, CR1, CSF1R, CTSF, CTSG, CTSK, CTSL, CTSS, CX3CL1, CX3CR1, CXCL1, CXCL10, CXCL6, CXCR3, CXCR4, DEK, ENO1, FBN1, FCGR2B, FOLR2, FSTL1, G6PD, GPI, HLA-A, HLA-DRA, HMGB1, HMGCR, HSPA5, HSPB1, HSPD1, IFNB1, IL11, IL12A, IL12B, IL17RA, IL21, IL33, IL37, IL6ST, IL7, INS, IRAK1, ITGAV, JAM3, JUN, KLRK1, LRRK2, LTF, MAFB, MAPK14, MMP14, MMP8, MPO, MUC1, NFKB1, NFKBIA, NLRP12, NLRP3, NR3C1, NR4A2, OSM, PDE4D, PIK3CG, PLA2G1B, PLA2G2A, PNP, PPP1CC, PRKCD, PRTN3, PSMB9, PTH, RASGRP1, RELB, RIPK1, ROCK2, S100A8, SH2D1A, SIRT1, STAT1, STAT3, SUPT20H, TEK, TFRC, TGFB2, TGFB3, TIMP2, TLR1, TLR9, TNFAIP3, TNFSF13, TNFSF13B, VDR, WAS, XDH

Column: Table5.XLSX-附表3-Unnamed_105
Caption: Click here for additional data file
Genes (114): ALOX5, ANGPT1, ANKH, ANXA1, BACE1, BDKRB2, BLK, BMP6, BST1, BTK, BTNL2, C5, CARD8, CASP10, CCL20, CCL3, CCR2, CD4, CD44, CD79A, CD80, CD86, CPT2, CR1, CSF3, CTSB, CTSG, CTSK, CTSL, CX3CL1, CXCL2, CXCR3, DDX39B, DEK, DHODH, ELANE, ENO1, ERAP1, FCGR2B, FLG, FLT1, FOS, FRZB, GZMB, HAS1, HLA-A, HLA-DOA, HLA-DRA, HMGB1, HMGCR, HP, HSPA5, HSPB1, HSPD1, ICOS, IFNB1, IL11, IL12A, IL12B, IL17RA, IL21, IL32, IL33, IL37, IL6ST, IL7, INS, IRAK1, ITGAL, ITGAM, ITGB2, JUN, KLRK1, LRRK2, LTF, MAFB, MAP3K8, MAPK14, MAPK8, MMP12, MUC1, NFKB1, NFKBIA, NOS2, NR3C1, NR4A2, P2RX7, PIK3CD, PIK3CG, PLA2G1B, PLB1, PNP, PRKCB, RASGRP1, REL, RIPK1, ROCK2, SFTPD, SIRT1, SPP1, SRF, STAT3, SUPT20H, TDRD7, TEK, TF, TGFB2, TGFB3, TIMP2, TINAGL1, TLR9, TNFSF13, WAS, XDH

Column: Table5.XLSX-附表3-Unnamed_106
Caption: Click here for additional data file
Genes (109): AAK1, ADAM17, ALOX5, ANGPT1, ANXA1, BACE1, BDKRB1, BMP6, BST1, BTK, C4A, C5, CALCA, CAT, CCL3, CCN6, CD19, CD28, CD36, CD4, CD44, CD80, CD86, CHI3L1, CR1, CSF1R, CSF3, CTSB, CTSG, CTSS, CX3CL1, CX3CR1, CXCL1, CXCL10, CXCL2, CXCR3, DDX39B, DEK, ELANE, ENO1, ERAP1, FBN1, FLT1, FOS, FSTL1, HLA-C, HLA-DRA, HMGB1, HSPA5, HSPB1, HSPD1, IL11, IL12A, IL12B, IL16, IL18R1, IL19, IL6ST, INS, IRAK1, ITGAL, ITGB2, JUN, LTF, MAEL, MAFB, MAP3K8, MAPK14, MAPK8, MICB, MMP14, MVK, NFKB1, NFKBIA, NOS2, NR3C1, NR4A2, OSM, PIK3CD, PIWIL2, PLA2G2A, PNP, PPARA, PRKCD, PSMB9, PTH, RAG2, REL, RELB, RIPK1, SELE, SFTPD, SIRT1, SLC19A1, SLC6A14, STAT1, TEK, TF, TFRC, TGFB2, TGFB3, TIMP2, TLR1, TLR9, TNFRSF13C, TNFSF13, TSPO, WAS, ZNF334

Column: Table5.XLSX-附表3-Unnamed_107
Caption: Click here for additional data file
Genes (116): AAK1, ACAN, ADAM17, ALB, ALOX5, ANXA1, ANXA5, APOH, ATIC, BLK, BMP6, C4A, C4B, C5, C5AR1, CALCA, CAT, CCR2, CD19, CD36, CD44, CD80, CD86, CHI3L1, CPT2, CR1, CSF1R, CSF3, CTSG, CTSL, CX3CR1, CXCL10, CXCL12, CXCL2, CXCL5, CXCR3, CXCR4, ELANE, ENO1, ESRRA, FOLR2, G6PD, GAK, GNAQ, GPI, HFE, HLA-A, HLA-DMB, HMGB1, HMGCR, HSPD1, IFNB1, IL10RA, IL11, IL12A, IL12B, IL18R1, IL21, IL37, IL7, INS, IRAK1, ITGAV, ITGB2, JAM3, JUN, LRRK2, LTB, LTF, MAP3K8, MAPK14, MMP12, MMP8, MUC1, MVK, NFKB1, NFKBIA, NLRP12, OSM, P2RX7, PDCD1, PDE4B, PDE4D, PIK3CD, PIK3CG, PLA2G1B, PPARA, PRKCB, PSMB9, PTGS1, PTH, RASGRP1, REL, RELB, RIPK1, ROCK2, S100A8, S1PR1, SELE, SFTPD, SH2D1A, SLC19A1, SLC36A2, SPP1, SRF, STAT1, STEAP4, SUPT20H, TF, TFRC, TGFB2, TGFB3, TLR9, VDR, WAS, XDH

Column: Table5.XLSX-附表3-Unnamed_108
Caption: Click here for additional data file
Genes (108): ACAN, ADAM17, AKR1B1, ALB, ALOX5, ANGPT1, ANXA1, APOH, BDKRB1, BMP6, BST1, BTK, BTNL2, C5, C5AR1, CALCA, CARD8, CASP1, CASP10, CAT, CCL20, CCR1, CD19, CD4, CD79A, CD86, CHI3L1, CPT2, CSF1R, CSF3, CTSK, CTSL, CX3CL1, CX3CR1, CXCL10, CXCR3, CXCR4, DDX39B, DHODH, ENO1, FLT1, FOS, G6PD, GAK, HLA-A, HLA-DMA, HLA-DRA, HLA-DRB5, HMGB1, HP, HSPB1, HSPD1, ICOS, IFNB1, IL10RA, IL12A, IL12B, IL18BP, IL18R1, IL21, IL33, IL7, INS, ITGA4, ITGAL, ITGAV, ITGB2, KLRK1, LRRK2, LTF, MAPK14, MAPK8, MMP14, MUC1, NFKB1, NFKBIA, NLRP12, NOS2, OSM, PDCD1, PIK3CD, PIK3CG, PLA2G1B, PLA2G2A, PNP, PPP1CB, PRTN3, PSMB9, PTH, REL, RIPK1, S100A8, SFTPD, SLC19A1, SRF, SYVN1, TF, TFRC, TGFB2, TGFB3, TLR1, TLR9, TNFAIP3, TNFSF13, TSPO, WAS, XDH, ZNF334

Column: Table5.XLSX-附表3-Unnamed_109
Caption: Click here for additional data file
Genes (111): ACAN, ADAM17, ALB, ALOX5, ANGPT1, ANXA1, BACE1, BDKRB1, BMP6, BTK, BTLA, BTNL2, C4A, C4B, C5, C5AR1, CALCA, CAT, CCL20, CCN6, CCR1, CCR2, CD19, CD36, CD4, CD40LG, CD80, CD86, CHI3L1, CPT2, CR2, CSF1R, CSF3, CTSB, CTSK, CTSL, CTSS, CX3CL1, CX3CR1, CXCL10, CXCL2, CXCR3, CXCR4, DHODH, ELANE, ERAP1, FBN1, FLT1, FOLR2, FOS, FRZB, FSTL1, GNAQ, GZMB, HAS1, HFE, HLA-C, HLA-DOA, HLA-DRB5, HMGCR, HSPA5, ICOS, IFNB1, IL11, IL12A, IL17RA, IL21, IL33, IL7, INS, IRAK1, ITGA4, ITGAM, ITGB2, LRRK2, LTF, MAP3K8, MMP12, MMP14, MMP7, MMP8, MUC1, NFKB1, NFKBIA, NR4A2, OPRD1, P2RX7, PLA2G1B, PLA2G2A, PRKCD, PSMB9, PTGDR, PTGS1, PTH, RASGRP1, RELB, S100A8, S1PR1, SIRT1, SPP1, STAT1, STAT3, SYVN1, TF, TGFB2, TGFB3, TIMP2, TNFSF13, VDR, XDH, ZNF627

Column: Table5.XLSX-附表3-Unnamed_110
Caption: Click here for additional data file
Genes (108): AAK1, ADAM17, ANGPT1, ATIC, BMP6, BTK, BTNL2, C4A, C5AR1, CALCA, CARD8, CAT, CCN6, CCR2, CD36, CD4, CD40LG, CD79A, CD80, CD86, CLEC16A, CSF1R, CSF3, CTSG, CTSK, CTSL, CX3CL1, CX3CR1, CXCL1, CXCL10, CXCL5, CXCL6, DDX39B, ELANE, ENO1, ESRRA, FLT1, FOS, FSTL1, G6PD, GNAQ, GZMB, HAPLN1, HLA-C, HLA-DOA, HSPA5, HSPD1, IFNB1, IL12A, IL17RA, IL18BP, IL18R1, IL19, IL33, IL6ST, INS, ITGAM, ITGAV, LRRK2, MAEL, MAP3K8, MAPK14, MICB, MMP12, MMP7, MMP8, MUC1, MVK, NFKB1, NLRP12, NLRP3, NR3C1, OPRD1, P2RX7, PDE4D, PIK3CG, PLA2G1B, PLA2G2A, PNP, PPARA, PRKCD, PRTN3, PSMB9, PTGS1, PTH, RASGRP1, REL, RELB, RIPK1, S100A8, SFTPD, SIRT1, SRF, STAT1, SUPT20H, SYVN1, TEK, TF, TFRC, TGFB2, TGFB3, TLR1, TLR9, TNFAIP6, TNFSF12, TNFSF13, TXNRD1, ZNF627

Column: Table5.XLSX-附表3-Unnamed_111
Caption: Click here for additional data file
Genes (110): AKR1B1, ALB, ALOX5, ANGPT1, BACE1, BDKRB2, BLK, BST1, BTK, CALCA, CAT, CCR2, CD28, CD36, CD44, CD79A, CD80, CELA1, CR1, CSF1R, CSF3, CTSB, CTSK, CTSS, CX3CL1, CXCL1, CXCR3, CXCR4, ELANE, FBN1, FLT1, FOS, FSTL1, GAK, GNAQ, GPI, HFE, HGD, HLA-A, HLA-DOA, HLA-DRB5, HSPA5, HSPB1, HSPD1, IFNB1, IL10RA, IL12A, IL17RA, IL32, IL33, IL7, INS, IRAK1, ITGAL, ITGAM, JAM3, LRRK2, LTB, LTF, MAFB, MAP3K8, MAPK14, MBL2, MICB, MMP12, MMP7, MMP8, MPO, MUC1, NFKB1, NFKBIA, NLRP12, NLRP3, NPSR1, OSM, PDE4A, PDE4D, PIK3CD, PIK3CG, PLA2G1B, PNP, PPARA, PRKCB, PRKCD, PRRC2A, PRTN3, PSMB9, PTGDR, PTH, RASGRP1, REL, RELB, SFTPD, SH2D1A, SIAE, SPP1, STAT1, TDRD1, TEK, TF, TFRC, TGFB2, TIMP2, TINAGL1, TNFAIP6, TNFSF13, TYR, VDR, WAS, XDH

Column: Table5.XLSX-附表3-Unnamed_112
Caption: Click here for additional data file
Genes (111): ADAM17, ADAMTS4, ALOX5, ANGPT1, ANXA5, BDKRB2, BMP6, C4A, C5AR1, CALCA, CAT, CCL20, CCR2, CCRL2, CD28, CD36, CD4, CD44, CD80, CD86, CHI3L1, CLEC16A, CR1, CSF1R, CSF3, CTSG, CX3CL1, CX3CR1, CXCL1, CXCL12, CXCL5, CXCR3, CXCR4, DDX25, DDX39B, DEK, ELANE, ESRRA, FLG, FLT1, FOS, FRZB, G6PD, GPI, HLA-A, HLA-DRA, HLA-DRB5, HMGCR, HP, HSPD1, HTRA1, ICOS, IL11, IL12B, IL18R1, IL21, IL33, INS, IRAK1, ITGA4, ITGAM, ITGAV, JUN, LTB, LTF, MAPK12, MAPK14, MAPK8, MICB, MMP8, MPO, MUC1, NFKB1, NLRP12, NOS2, NR3C1, OSM, PIK3CD, PIK3CG, PIWIL1, PLA2G1B, PPARA, PRKCB, PRKCD, PSMB9, PTGS1, RASGRP1, REL, RIPK1, SELL, SFTPD, SGPL1, SIGLEC1, SIRT1, SRF, STAT1, STEAP4, SUPT20H, SYVN1, TEK, TF, TFRC, TGFB2, TGFB3, TIMP2, TLR9, TNFRSF13C, TNFSF13, TSPO, XDH, ZNF627

Column: Table5.XLSX-附表3-Unnamed_113
Caption: Click here for additional data file
Genes (111): AAK1, ALB, ALOX5, ANXA1, BDKRB1, BDKRB2, BLK, BMP6, BST1, BTK, C4A, C5AR1, CALCA, CARD8, CASP1, CAT, CCL20, CCRL2, CD28, CD36, CD4, CHI3L1, CSF1R, CSF3, CTSG, CTSL, CXCL12, CXCR3, CXCR4, DHODH, ELANE, ENO1, FOS, G6PD, GAK, GPI, GZMB, HFE, HGD, HLA-A, HLA-C, HLA-DRA, HMGB1, HP, HSPA5, HSPD1, IFNB1, IL12B, IL17RA, IL18R1, IL19, IL21, IL32, IL33, IL37, INS, IRAK1, ITGAM, JAM3, KLRK1, LRRK2, LTBR, LTF, MAEL, MAP3K8, MAPK12, MAPK14, MAPK8, MICB, MMP7, MMP8, NFKB1, NFKBIA, NLRP12, NOS2, NR4A2, OPRD1, OSM, PDE4B, PIK3CD, PIK3CG, PIWIL2, PLA2G1B, PPARA, PRKCD, PSMB9, PTGS1, PTH, REL, RELB, RIPK1, ROCK2, S100A8, S1PR1, SIRT1, SPP1, SRF, STAT1, STEAP4, TAP2, TEK, TFRC, TGFB2, TGFB3, TLR9, TNFAIP3, TNFAIP6, TNFRSF13C, WAS, XDH, ZNF334

Column: Table5.XLSX-附表3-Unnamed_114
Caption: Click here for additional data file
Genes (103): ABCG2, ADAM17, AKR1B1, ALB, ANGPT1, ANXA1, ATIC, BDKRB1, BLK, BMP6, BTNL2, C4A, C5, C5AR1, CALCA, CARD8, CCL20, CCN6, CD19, CD36, CD44, CD79A, CD86, CHI3L1, CR1, CSF1R, CTSB, CX3CL1, CX3CR1, CXCL12, CXCR4, CXCR5, DDX39B, ELANE, FOS, FSTL1, GPI, GZMB, HLA-A, HLA-C, HLA-DMB, HLA-DRA, HMGCR, HP, HSPD1, IFNB1, IL12A, IL12B, IL18R1, IL33, IL37, INS, IRAK1, ITGAL, ITGAM, ITGAV, ITGB2, LTF, MAEL, MAPK14, MAPK8, MICB, MMP12, MMP14, MPO, MUC1, NFKBIA, NLRP12, NPSR1, OSM, PDE4D, PIK3CD, PIK3CG, PIWIL2, PLA2G1B, PLA2G2A, PNP, PPARA, PRKCB, PRKCD, PTGDR, PTH, S100A8, S1PR1, SIAE, SIGLEC1, SIRT1, SPP1, SRF, STAT1, STAT3, SYVN1, TF, TFRC, TGFB2, TLR9, TNFAIP3, TNFSF13, TSPO, VDR, XDH, ZNF334, ZNF627

Column: Table5.XLSX-附表3-Unnamed_115
Caption: Click here for additional data file
Genes (103): ADAM17, ANGPT1, ATIC, BDKRB2, BTK, C4A, C4B, C5, C5AR1, CALCA, CASP10, CAT, CCR2, CD19, CD36, CD4, CD86, CELA1, CR1, CSF1R, CSF3, CTSB, CTSG, CTSS, CX3CR1, CXCL1, CXCL10, CXCL2, CXCL5, CXCR3, CXCR4, ELANE, ENO1, ESRRA, FBN1, FOLR2, FOS, GNAQ, HFE, HLA-C, HLA-DOA, HLA-DRA, HMGCR, HP, HSPA5, HSPD1, HTRA1, IL12A, IL12B, IL16, IL17RA, IL19, IL21, IL33, IL6ST, IL7, INS, IRAK1, ITGAM, ITGAV, KLRK1, LRRK2, LTF, MAEL, MAPK12, MMP12, MMP14, MMP8, NFKB1, NFKBIA, NLRP12, NOS2, NR4A2, OSM, P2RX7, PDE4D, PIK3CD, PLA2G1B, PLA2G2A, PPARA, PRKCB, PRTN3, PSMB9, PTH, ROCK2, S100A8, S1PR1, SPP1, SRF, STAT3, SYVN1, TAP2, TFRC, TGFB3, TLR1, TLR9, TNFAIP3, TNFSF12, TSPO, VDR, WAS, XDH, ZNF627

Column: Table5.XLSX-附表3-Unnamed_116
Caption: Click here for additional data file
Genes (105): ACAN, ADAMTS4, ANXA1, ANXA5, ATIC, BACE1, BDKRB1, BDKRB2, BLK, BMP6, BTK, BTNL2, C4A, C5, C5AR1, CASP10, CCN6, CCR2, CD19, CD36, CD4, CD44, CD79A, CD86, CHI3L1, CILP, CR1, CR2, CSF1R, CSF3, CTSB, CTSK, CX3CL1, CXCR4, ELANE, ERAP1, FLT1, FOS, G6PD, GNAQ, GPI, GZMB, HAS1, HFE, HLA-DMB, HLA-DRA, HP, HSPA5, IFNB1, IL10RA, IL11, IL12A, IL12B, IL17RA, IL33, IL37, IL6ST, IL7, INS, IRAK1, ITGA4, ITGAM, LRRK2, LTB, MAFB, MAPK12, MBL2, MMP12, MMP14, MPO, MUC1, MVK, NFKB1, NFKBIA, NLRP12, NR4A2, OPRD1, P2RX7, PDE4D, PIK3CD, PLA2G1B, PLA2G2A, PPARA, PPP1CB, PRKCD, PRTN3, PTGDR, PTH, RASGRP1, RELB, S1PR1, SGPL1, SIRT1, STAT1, STAT3, TEK, TFRC, TGFB2, TLR1, TLR9, TNFSF13, TSPO, TYR, ZNF334, ZNF627

Column: Table5.XLSX-附表3-Unnamed_117
Caption: Click here for additional data file
Genes (107): AAK1, ADAMTS4, ADORA3, ANGPT1, ANXA1, ANXA5, APOH, BMP6, BTK, C4B, C5AR1, CARD8, CASP10, CAT, CCL20, CCN6, CCR2, CD19, CD36, CD4, CD44, CD79A, CD80, CD86, CLEC16A, CSF1R, CSF3, CTSL, CX3CL1, CX3CR1, CXCL1, CXCL2, CXCR3, CXCR4, EBP, FLT1, FOS, FRZB, GNAQ, GPI, HFE, HLA-A, HLA-DMB, HLA-DRB5, HP, HSPB1, IL11, IL12A, IL12B, IL21, IL37, IL6ST, IL7, INS, IRAK1, ITGA4, ITGAM, ITGAV, JAM3, JUN, LRRK2, LTB, LTBR, LTF, MAEL, MAFB, MAP3K8, MAPK12, MAPK14, MBL2, MMP8, NFKB1, NFKBIA, NLRP12, NOS2, OPRD1, PDE4D, PIK3CD, PLA2G1B, PNP, PPARA, PPP1CC, PRKCB, PRKCD, PRTN3, PSMB9, PTH, RAG2, RASGRP1, RELB, RIPK1, S100A8, S1PR1, SFTPD, SIRT1, SPP1, SRF, STAT1, SUPT20H, SYVN1, TF, TFRC, TLR9, TNFSF13, TSPO, VDR, ZNF627

Column: Table5.XLSX-附表3-Unnamed_118
Caption: Click here for additional data file
Genes (100): ADORA3, AKR1B1, ALOX5, BDKRB2, BTK, BTNL2, C4A, C4B, CALCA, CARD8, CASP1, CASP10, CAT, CCR2, CD19, CD36, CD4, CD86, CHI3L1, CSF1R, CSF3, CTSG, CTSL, CX3CL1, CX3CR1, CXCL1, CXCR3, CXCR4, DDX39B, DHFR, ELANE, ERAP1, FLT1, FOS, FSTL1, GPI, GZMB, HLA-C, HLA-DRB5, HMGB1, HSPA5, HSPB1, IFNB1, IL11, IL12A, IL12B, IL18BP, IL18R1, IL19, IL33, IL7, IRAK1, ITGAM, ITGAV, JAM3, JUN, LRRK2, LTF, MAPK8, MBL2, MMP12, MMP14, MMP8, MUC1, NFKBIA, NLRP12, OPRD1, OSM, PDE4D, PIK3CD, PIK3CG, PIWIL2, PLA2G1B, PLA2G2A, PPARA, PPP1CB, PPP1CC, PRKCB, PRKCD, RASGRP1, REL, RIPK1, ROCK2, S1PR1, SIRT1, SPP1, STAT1, STEAP4, SUPT20H, TEK, TF, TIMP2, TLR1, TLR9, TNFAIP6, TNFSF13, TSPO, VDR, WAS, XDH
